Paper: PMC7106801
Gene lists read by software from the paper's tables and supplementary files (Rummagene). Names were converted to human gene symbols, whatever the organism studied; row order is not kept.

Column: 13567_2020_773_MOESM8_ESM.xlsx-dataset_1_1-Unnamed_1
Caption: 495 genes were differentially expressed in the IPEC-1 cells challenged with ETEC, among which 34**8**  Additional file 8. Genes identified through RNA-seq in the downstream bioinformatics analysis. Data sets from 1.1 to 1.3—Differentially expressed genes (DEGs) found in the cells subjected to one of the three treatments. Data sets from 1.4 to 1.7—Common genes identified among the treated cells. Data sets from 1.8 to 1.10—Molecular pathways identified in the treated cells
Genes (455): AASS ACBD3 ACKR1 ACKR2 ACOT13 ACTN2 ACYP1 ADA2 ADAM10 ADAM17 ADAM2 ADCY10 ADCYAP1 ADCYAP1R1 ADGRE5 ADIG ADIRF ADNP ADORA1 ADSL ADSS1 ADSS2 AGK AGPAT3 AGR2 AHCYL1 AIFM1 AIMP1 AIMP2 AK4 AMELY AMIGO3 AMPD1 AMPH AMT ANAPC13 ANAPC16 ANKMY2 ANKRD60 ANXA1 ANXA9 APC APEH APPL1 APPL2 AREG ARID4A ARR3 ASCC1 ASF1B ASPN ATF4 ATF6B ATG4B ATG4C ATOX1 AUTS2 AXL AZIN1 AZIN2 BATF BECN1 BPI BTG1 BTG2 BZW1 BZW2 CALHM6 CALM3 CALML4 CAMK2G CAMLG CANX CAPN7 CAPS CAPZB CASQ1 CAST CATIP CAV1 CBX8 CC2D1A CCDC59 CCDC91 CCK CCPG1 CCS CCT2 CCT3 CCT5 CCT7 CD14 CD151 CD163 CD180 CD19 CD2 CD200R1 CD28 CD3E CD3G CD4 CD40 CD40LG CD58 CD68 CD82 CD86 CD96 CDC42SE1 CDH11 CDIPT CDS2 CDSN CEBPB CELA2A CENATAC CFL2 CHCHD1 CHCHD3 CHEK2 CHGA CHGB CHI3L1 CHRM3 CHTOP CHUK CIBAR2 CIDEB CIITA CIRSR CKAP4 CKB CKMT2 CLCA1 CLCN5 CLDN2 CLDN20 CLDND1 CLGN CLIC5 CLMN CLN8 CLPS CLTC CLU CMKLR1 CNFN CNIH1 CNN1 CNOT2 CNPY3 COG4 COL1A2 COPB1 COPS5 COPS6 CORT CPNE1 CPSF6 CRABP2 CRHR2 CRYBB1 CRYZ CSF1 CSF3 CSTF1 CSTF3 CTCF CTCFL CTDSP2 CWC27 CXCL2 DAB1 DAD1 DAPK2 DAPL1 DBI DCN DCP1A DCSTAMP DDIT3 DECR1 DEFB110 DERL1 DGAT1 DGAT2 DHRS7 DHX15 DIABLO DIRAS3 DIS3L2 DLD DLL4 DLST DLX5 DMD DMRT1 DNAJA1 DNAJA4 DNPEP DOK1 DPEP1 DPH3 DPH5 DPM2 DPY30 DRAM1 DRAM2 DSN1 DYNLT1 ECHS1 EFCAB12 EFNB3 EGFL8 EGR4 EHMT2 ELF5 ELN ELOVL3 EMP1 EMP3 ENAM ENG ENO3 ENOSF1 ENTPD1 ENY2 EPCAM EPHA4 EPHX2 ERBB2 ERG ERGIC2 ERH ESD ESR1 ETS1 ETV5 EWSR1 EXOSC7 EZH1 F11R FAAH FABP1 FAIM FAR1 FASLG FDFT1 FDPS FDX1 FDXR FECH FH FHL5 FOS FOSL2 FOXP3 FOXRED1 FPGT FRA10AC1 FRRS1L FRZB FTCD FTL FUBP3 FUNDC2 FYCO1 G0S2 G6PC1 GABARAP GADD45A GALNS GALP GAS6 GAST GBA1 GDI2 GIP GJA1 GLP2R GMPPA GNAI2 GPHN GPR4 GRPR GTF2H4 H2BC5 HACL1 HBP1 HECW2 HEXB HK1 HK2 HMGB2 HMGN2 HNRNPA1 HNRNPAB HOMER1 HOXA10 HPCA HPGD HRG HSPH1 IFI44 IFIH1 IFIT1 IFNB1 IFNGR1 IFNL3 IFT38 IKBKG IL10 IL10RB IL12B IL13RA1 IL13RA2 IL18R1 IL2 IL23A IL27RA IL33 IL34 IL4 IL4R IL6 IL6R IL6ST IRAK4 IRF6 ITGA2B ITGAV ITGB3 LBP LY96 LYSET MAPK12 MBNL3 MEMO1 MLN MMP14 MMP9 MNAT1 MOB4 MORN3 MOS MRPL16 MRPL17 MRPL49 MRPL52 MRPS23 MRPS28 MRPS9 MRTO4 MSI2 MSL3 MSN MSX1 MUC13 MYD88 NCK1 NFKB1 NFKBIA NFKBIZ NKAP NPEPL1 OAS2 OASL OGFOD1 PARD6B PCCB PCNA PDCD1 PDCD10 PDIA3 PDSS2 PDYN PFN1 PHB2 PMCH PNOC POFUT1 PPP1CA PPP6C PREP PRKAG3 PRKAR1A PRKCSH PRKG1 PRM1 PROCR PROK1 PROP1 PSMD4 PSME1 PSTPIP1 PTP4A2 PTPN1 RACK1 RELA RHOF RIGI RPL23 RTRAF SIGIRR SOCS1 TBCB TBCC TDP2 TFIP11 TGFBR1 TIPE2 TKT TLR4 TLR8 TMED7 TMEM17 TNF TNFAIP3 TNFRSF1A TNFRSF9 TNFSF8 TP53 TPD52 TPST1 TPST2 TRDMT1 TREML1 TRIM63 TRPC1 TSNAX TSPO TUBA1B TUBB TUBB1 TUBB2B TYK2 TYR TYRP1 TYW3 UBE2D3 UBE2V1 UBL7 UFL1 UNC45B UQCC2 USF3 VARS1 VARS2 VAV1 VIP VIPR1 VIPR2 XCL1 YWHAZ

Column: 13567_2020_773_MOESM8_ESM.xlsx-Dataset_1_2-Unnamed_1
Genes (109): ACYP1 ADCYAP1R1 AGPAT3 AHCYL1 AIMP2 APC APPL2 ASCC1 ASF1B ATF4 AZIN1 AZIN2 BZW2 CASQ1 CC2D1A CCDC91 CCT7 CD163 CD2 CD200R1 CD82 CD86 CDS2 CDSN CELA2A CFL2 CHEK2 CHI3L1 CHUK CKMT2 CMKLR1 CNFN CNOT2 CNPY3 COG4 COPB1 COPS5 COPS6 CORT CPNE1 CPSF6 CRHR2 CRYZ CSF1 CSTF1 CTDSP2 CWC27 DCN DHX15 DIRAS3 DLX5 DPH5 EGR4 EHMT2 ELF5 ELOVL3 EMP1 ENAM ENO3 EPCAM ERBB2 ERGIC2 ESR1 EWSR1 FAAH FABP1 FASLG FDPS FHL5 FOS FOSL2 FOXP3 FRZB GALNS H2BC5 HNRNPA1 HOXA10 HPCA HRG IFIT1 IFNGR1 IFT38 IKBKG IL23A IL34 IL4 NFKB1 NKAP NPEPL1 PCCB PDCD10 PDSS2 PMCH POFUT1 PRKCSH PSTPIP1 TFIP11 TKT TLR4 TNF TPST2 TRPC1 TSNAX TYR TYRP1 UFL1 VAV1 WIF1 ZC3HAV1

Column: 13567_2020_773_MOESM8_ESM.xlsx-Dataset_1_3-Unnamed_1; 13567_2020_773_MOESM8_ESM.xlsx-Dataset_1_5-Unnamed_1
Genes (144): ADCYAP1R1 ADGRE5 ADORA1 AGR2 AHCYL1 AMELY AMPH ANKRD60 APPL2 AREG ARR3 ATG4C AUTS2 AXL BTG1 BZW1 CALML4 CASQ1 CATIP CCDC91 CCPG1 CCT7 CD14 CD151 CD180 CD19 CD200R1 CD28 CD3E CD3G CD86 CD96 CDC42SE1 CDS2 CDSN CELA2A CENATAC CHCHD1 CHCHD3 CHEK2 CHGB CIDEB CIITA CLGN CLIC5 CNFN CNIH1 COPS6 CPNE1 CRHR2 CSTF1 CTCF DAD1 DAPK2 DAPL1 DBI DDIT3 DEFB110 DHX15 DIRAS3 DIS3L2 DLL4 DLST DLX5 DMD DNAJA1 DPH5 DRAM1 DYNLT1 EFNB3 EHMT2 EMP1 EMP3 ENO3 ERBB2 ETV5 EZH1 FDFT1 FDXR FHL5 FOXP3 FTL G0S2 G6PC1 GABARAP GADD45A GAS6 GBA1 GLP2R GPR4 HNRNPAB IFNB1 IFNGR1 IL10RB IL13RA1 IL13RA2 IL18R1 IL2 IL34 IL4R IL6 IL6R IL6ST IRF6 ITGAV LY96 MEMO1 MLN MMP14 MOS MRPL16 MRTO4 MSN MSX1 MUC13 MYD88 NFKB1 NKAP PARD6B PCCB PDCD1 PDSS2 PMCH PRKAG3 PROCR PSMD4 PSME1 PTP4A2 TGFBR1 TIPE2 TLR4 TLR8 TNFAIP3 TNFRSF9 TNFSF8 TP53 TPD52 TUBB2B TYW3 UBL7 USF3 VARS1 VARS2 YWHAZ

Column: 13567_2020_773_MOESM8_ESM.xlsx-dataset_1_4-Unnamed_1
Genes (107): ACYP1 ADCYAP1R1 AGPAT3 AHCYL1 AIMP2 APC APPL2 ASCC1 ASF1B ATF4 AZIN1 AZIN2 BZW2 CASQ1 CC2D1A CCDC91 CCT7 CD163 CD2 CD200R1 CD82 CD86 CDS2 CDSN CELA2A CFL2 CHEK2 CHI3L1 CHUK CKMT2 CMKLR1 CNFN CNOT2 CNPY3 COG4 COPB1 COPS5 COPS6 CORT CPNE1 CPSF6 CRHR2 CRYZ CSF1 CSTF1 CTDSP2 CWC27 DCN DHX15 DIRAS3 DLX5 DPH5 EGR4 EHMT2 ELF5 ELOVL3 EMP1 ENAM ENO3 EPCAM ERBB2 ERGIC2 ESR1 EWSR1 FAAH FABP1 FASLG FDPS FHL5 FOS FOSL2 FOXP3 FRZB GALNS H2BC5 HNRNPA1 HOXA10 HPCA HRG IFIT1 IFNGR1 IFT38 IKBKG IL23A IL34 IL4 NFKB1 NKAP NPEPL1 PCCB PDCD10 PDSS2 PMCH POFUT1 PRKCSH PSTPIP1 TFIP11 TKT TLR4 TNF TPST2 TRPC1 TSNAX TYR TYRP1 UFL1 VAV1

Column: 13567_2020_773_MOESM8_ESM.xlsx-Dataset_1_6-Unnamed_1; 13567_2020_773_MOESM8_ESM.xlsx-Dataset_1_7-Unnamed_1
Genes (35): ADCYAP1R1 AHCYL1 APPL2 CASQ1 CCDC91 CCT7 CD200R1 CD86 CDS2 CDSN CELA2A CHEK2 CNFN COPS6 CPNE1 CRHR2 CSTF1 DHX15 DIRAS3 DLX5 DPH5 EHMT2 EMP1 ENO3 ERBB2 FHL5 FOXP3 IFNGR1 IL34 NFKB1 NKAP PCCB PDSS2 PMCH TLR4

Column: 13567_2020_Article_773.nxml--Genes
Caption: qRT-PCR were designed using Geneious Pro software (Biomatters, USA); they are presented in Table **1**  PCR primers used in this studyB2MAHCYLNFKB1TRPC1YWHAZPSME1EHMT2
Genes (6): B2M EHMT2 NFKB1 PSME1 TRPC1 YWHAZ
